Paper: PMC3525976
Source: Rummagene, which extracts columns of genes from supplementary tables. Genes are given as human symbols even where the study used another organism, and not in the table's order.

Column: 1479-7364-4-3-194.nxml--Unnamed_0
Caption: and mouse MMP protein sequences were retrieved from Mouse Genome Informatics http://www. informatics.jax.org/. Table **1**  List of all human and mouse MMPs, with MMP number, trivial name, grouping by domain composition, grouping by phylogenetic alignment and chromosomal locationOrthologueMMP1a, 1bMMP8MMP13MMP2MMP9MMP7MMP3MMP10MMP11MMP14MMP15MMP16MMP24MMP17MMP25MMP12MMP20MMP27MMP19MMP21MMP23BMMP28
Genes (23): MMP2, MMP24, MMP25, MMP17, MMP7, MMP23B, MMP21, MMP19, MMP13, MMP9, MMP1, MMP28, MMP27, MMP11, MMP8, MMP26, MMP20, MMP12, MMP15, MMP16, MMP14, MMP3, MMP10

Column: 1479-7364-4-3-194.nxml--Unnamed_5
Genes (21): MMP15, MMP23B, MMP9, MMP24, MMP7, MMP28, MMP3, MMP8, MMP21, MMP16, MMP10, MMP2, MMP20, MMP17, MMP13, MMP27, MMP11, MMP25, MMP19, MMP14, MMP12
